Source: Rummagene, which extracts columns of genes from supplementary tables. Genes are given as human symbols even where the study used another organism, and not in the table's order.

Genes (33): AKT1, ARPC3, BIN1, CAVIN1, CAVIN2, FYCO1, GSN, HDAC8, MCOLN3, NCK2, OSBPL1A, PI4KA, PI4KB, PIK3R4, PIKFYVE, PIP5K1B, PIP5K1C, PRKCA, PTK2, RAB34, RAB5C, RAB7A, RABGEF1, RAC1, RAC3, RILP, SNX3, STX10, STX6, UBR1, VAMP7, VAMP8, VPS18
Column: TRA-16-814-s008.xlsx-VACV_MV_Hits-NCBI_gene_symbol
Caption: Table S2: VACV MV trafficking hits. The thirty‐three cell factors whose depletion caused at least a 40% decrease in MV infection are listed. For each siRNA used, the Entrez Gene Id (column A), NCBI gene symbol (column B), average relative infection (column H) and average number of nuclei (column J) are displayed  Click here for additional data file

Genes (166): AAK1, AKT1, ANKFY1, AP1B1, AP1M1, AP1M2, AP2A1, AP2A2, AP2M1, APPL1, APPL2, ARF1, ARF5, ARF6, ARFIP2, ARHGAP10, ARHGAP26, ARPC2, ARPC3, ARRB1, ARRB2, ASAP2, ATG12, ATP6V0A1, BIN1, CAV1, CAV2, CAVIN1, CAVIN2, CBL, CBLB, CBLC, CCZ1, CDC42, CFL1, CLTC, COPB1, COPB2, COPE, CTTN, DAB2, DIAPH1, DNM1, DNM2, DYNC1H1, DYNC2H1, EEA1, EHD1, EHD2, EPN1, EPS15, EPS15L1, EZR, FIG4, FLOT1, FLOT2, FYCO1, GBF1, GGA2, GRB2, GSN, HDAC8, HGS, INPP5D, INPPL1, ITSN1, KIF11, KIF16B, MAP1LC3A, MCOLN1, MCOLN2, MCOLN3, MON1A, MON1B, MYH9, MYO6, NCK1, NCK2, NEDD4, NEDD4L, NPC1, NPC2, NUMB, OSBPL1A, PAK1, PAK2, PAK3, PDCD6IP, PI4KA, PI4KB, PIK3C3, PIK3CA, PIK3CB, PIK3CG, PIK3R4, PIKFYVE, PIP5K1A, PIP5K1B, PIP5K1C, PRKCA, PRKCB, PRKCD, PRKCG, PRKCZ, PTEN, PTK2, PTK2B, RAB11A, RAB11B, RAB11FIP5, RAB1A, RAB22A, RAB34, RAB4A, RAB4B, RAB5A, RAB5B, RAB5C, RAB7A, RAB7B, RAB8A, RAB8B, RABGEF1, RAC1, RAC2, RAC3, RBSN, RHOA, RHOB, RILP, RNF34, ROCK1, SAR1A, SAR1B, SNAP25, SNX1, SNX15, SNX2, SNX3, SNX9, SOS1, SRC, STAU1, STAU2, STX10, STX12, STX16, STX1A, STX3, STX5, STX6, STX7, TBC1D15, TSG101, UBASH3A, UBR1, UVRAG, VAC14, VAMP7, VAMP8, VPS18, VPS41, VPS4A, VPS8, WASF1, WASL
Column: TRA-16-814-s007.xlsx-Usual_Suspects_siRNA_library-NCBI_gene_symbol
Caption: Table S1: The ‘usual suspects’ siRNA library. Listed are the three independent siRNAs used for depletion of 162 human genes involved in endocytosis and membrane trafficking. Information includes Entrez gene id (column A), NCBI gene symbol (column B), gene description (column C) and siRNA target sequence (column E)  Click here for additional data file

Genes (12): CLTC, FYCO1, PIP5K1B, PIP5K1C, RAB34, RAB5C, RAB7A, RAC1, RILP, SNX3, VPS18, VPS4A
Column: TRA-16-814-s009.xlsx-VACV_EV_screen-NCBI_gene_symbol
Caption: Table S3: Trafficking hits required for EV infection. Listed are the 10 MV hits (see Table S2) whose depletion resulted in a 40% or greater decrease in EV infection. For each siRNA, the Entrez gene Id (column A), NCBI gene symbol (column B), average relative infection (column H) and average number of nuclei (column J) are displayed  Click here for additional data file

Paper: PMC4973667
